Paper: PMC10638835
Source: Rummagene, which extracts columns of genes from supplementary tables. Genes are given as human symbols even where the study used another organism, and not in the table's order.

Column: 12865_2023_581_MOESM2_ESM.xlsx-Sheet1-Table_S2_Sequences_of_Primers_for_the_real-time_qPCR
Caption: performed with the SYBR Green PCR Kit (TaKaRa, China) based on the manufacturer’s protocol [3**2**]  Additional file 2: Table S2. Sequences of Primers for the real-time qPCR
Genes (5): MX2, CD247, DSC1, KIR2DL3, ABCB1

Column: 12865_2023_581_MOESM3_ESM.xlsx-Sheet1-Table_S3_242_DEGs_between_control_normal_and_SLE_samples
Caption: From the GEO database, three microarray datasets, including the GSE1212**3**  Additional file 3: Table S3. 242 DEGs between control normal and SLE samples
Genes (235): IL10, ALPP, OASL, ZNF549, ZNF682, CYB5B, BIRC7, RPS14, VOPP1, GJC1, MEFV, RPL31, UFD1, TMEM87A, TNFRSF10C, NUBPL, DDX6, PSMC3IP, BCL2A1, GYPB, IL2RG, HLA-DRB4, HIF1A, SAE1, TUBB3, HDDC2, RPLP2, PRR11, NECAB2, LTF, F2R, HBD, LAIR1, PPCDC, NDUFB4, REEP2, USP49, GCGR, ARL2BP, BTNL8, PABPC3, KLF9, IFIT1, CXCR1, IFIT5, SLC44A4, SUZ12, LBR, SIGLEC5, AKR1D1, APOL2, BRAP, PODNL1, ENO1, PI3, RPL18, PPP4R2, FAM120A, SART1, SNX15, CSTA, SYNGR2, H2AC14, SQSTM1, PHLPP1, TAF9B, XPNPEP3, KDM5A, RC3H1, BLZF1, ITIH5, SHCBP1, AHSP, H3C7, HNRNPA1, PRDM12, SLC4A1, ST6GALNAC2, ZNF480, RSAD2, CMKLR2, BZW1, ZCCHC2, DMC1, MXI1, SELENBP1, SNCG, SECTM1, IFI44L, C5AR1, DNTTIP2, RPL34, PRKAR2B, CD247, MYC, TECR, EPB42, IER2, USP9Y, FCGR2C, SERPING1, FKTN, RCOR1, PCLAF, TNFAIP6, ZNF430, LAMP3, SQOR, TNFSF15, CHRNA5, LSP1, CLIC3, SPTB, RPL29, ZNF223, SAMHD1, LIMD2, CLU, SIGLEC1, CRISP3, KCNJ2, ITGB1, CBFA2T3, UBE2K, ERGIC3, FKBP9, IFIT3, GALNT7, PLCB3, TLR2, SPCS2, FBXL4, FMR1, HLA-C, RPS27A, IFI27, PRNP, AIRE, MX2, DND1, KCNH6, TDRD1, GPR171, FCGR3B, NAIP, MSH3, IFT38, OPHN1, ZNF674, DSC1, TNC, CFAP74, CSF2RB, S1PR5, CCR5, CD177, S100P, GTF2H5, GPT, RPS7, SSTR2, FKBP8, MAGEL2, YWHAH, COPA, ZNF267, TRAPPC10, RNF139, NPM1, FCER1A, KRT23, PIK3IP1, NDUFS6, ZNF528, AMPD2, IGLL1, KLHL2, CDC27, MGAM, USP18, IL1R2, MYO15B, MANSC1, GLUL, SERPINA10, APOL1, DKK4, PCDHGB6, CYP4F3, CHST11, ABCB1, MMP9, SLC12A7, HMGN3, GNG10, CHRNB2, CENPB, MYL4, IL18, TINAGL1, RPL23A, OAS1, PDIA3, UBE2D1, OLFM4, PTPN1, HNRNPD, ABO, KIR2DL3, SLPI, DDX60, CHD9, MMP8, SPATA1, ROCK2, TECPR2, KCNJ15, RFTN1, KRT1, PLP1, EIF1AY, ORAI3, STEAP4, GABARAP, PGF, C1D, RAP1B, MTA2, RBM8A, MME, DVL1, APOL6, RPS4Y1, CD6, PF4

Column: 12865_2023_581_MOESM8_ESM.xlsx-Sheet1-Table_S8_58_feature_genes_from_SVM-REF_algorithm
Caption: of SLE by the LASSO algorithm (Fig. 5A and Supplementary Table 7). In addition, 5**8**  Additional file 8: Table S8. 58 feature genes from SVM-REF algorithm
Genes (56): IL1R2, APOL6, CD247, XPNPEP3, YWHAH, FMR1, TECPR2, DNTTIP2, AIRE, LBR, C1D, PLP1, MX2, NUBPL, UBE2D1, KIR2DL3, DVL1, TMEM87A, GJC1, PRKAR2B, NDUFB4, SIGLEC5, PHLPP1, SQSTM1, CLIC3, CD6, PPP4R2, KLF9, MANSC1, RFTN1, KCNJ15, SUZ12, RC3H1, CHRNA5, RPL34, LIMD2, ARL2BP, ZNF528, DSC1, SNX15, AHSP, SYNGR2, COPA, RPL29, FCGR2C, TNFRSF10C, ABCB1, GALNT7, RPL18, ENO1, AMPD2, RPS14, LSP1, SPCS2, MXI1, PRNP

Column: 12865_2023_581_MOESM6_ESM.xlsx-Sheet1-Table_S6_214_overlapping_genes_from_WGCNA_and_DEGs
Caption: candidate key genes were selected from the DEGs, yellow and turquoise modules (Supplementary Tables **6**)  Additional file 6: Table S6. 214 overlapping genes from WGCNA and DEGs
Genes (207): REEP2, SELENBP1, RPL23A, NUBPL, ZNF267, SLC4A1, BRAP, KCNJ2, RFTN1, PLP1, MYO15B, RPS27A, FBXL4, GYPB, TRAPPC10, USP49, RPL29, TECPR2, SSTR2, KCNH6, IL18, CENPB, TINAGL1, IL2RG, TLR2, ZNF674, BZW1, TECR, CSF2RB, PIK3IP1, KIR2DL3, COPA, GTF2H5, CHD9, PHLPP1, TNFAIP6, SLC44A4, STEAP4, LIMD2, ENO1, GJC1, MSH3, FKBP8, FCGR3B, DND1, F2R, ST6GALNAC2, TNFRSF10C, PI3, AKR1D1, GPR171, CMKLR2, CLIC3, ZNF528, GPT, TNFSF15, KRT23, SPCS2, SAMHD1, NDUFS6, TUBB3, SECTM1, AMPD2, PRDM12, HIF1A, PTPN1, PCLAF, C1D, GALNT7, S100P, MYC, GLUL, NPM1, NECAB2, DSC1, OPHN1, SAE1, DKK4, RCOR1, FAM120A, DMC1, DNTTIP2, CYP4F3, SNX15, EPB42, ZNF430, GCGR, XPNPEP3, BTNL8, C5AR1, ZCCHC2, CDC27, SQSTM1, NDUFB4, SLC12A7, ERGIC3, IER2, IGLL1, CYB5B, SNCG, MGAM, TMEM87A, ZNF549, HBD, PPCDC, APOL1, MEFV, BIRC7, RPL18, TDRD1, ABCB1, DVL1, RC3H1, CLU, IL10, HNRNPD, SUZ12, UBE2D1, SYNGR2, ZNF480, SPATA1, RAP1B, LBR, KRT1, RNF139, APOL2, MXI1, PCDHGB6, PLCB3, CHST11, BLZF1, SERPINA10, RBM8A, HMGN3, LSP1, RPS7, PABPC3, PPP4R2, KCNJ15, RPL34, HLA-C, CHRNB2, HNRNPA1, PF4, AHSP, YWHAH, MTA2, CXCR1, CFAP74, VOPP1, KDM5A, MX2, ORAI3, SIGLEC5, PRNP, MYL4, TAF9B, FKBP9, IFIT5, CD247, FCGR2C, TNC, PSMC3IP, KLHL2, ABO, RPS14, CCR5, LAIR1, CHRNA5, APOL6, ZNF223, AIRE, UBE2K, SQOR, SLPI, SPTB, H3C7, RPL31, NAIP, FKTN, SART1, MME, PGF, ARL2BP, DDX6, CD6, GABARAP, MANSC1, SHCBP1, BCL2A1, IL1R2, GNG10, UFD1, CBFA2T3, KLF9, H2AC14, PRKAR2B, ROCK2, ITIH5, FMR1, PRR11, MAGEL2, ITGB1, CSTA, IFT38, HDDC2, PODNL1

Column: 12865_2023_581_MOESM7_ESM.xlsx-Sheet1-Table_S7_34_candidate_feature_genes_from_LASSO_algorithm
Caption: as diagnostic markers of SLE by the LASSO algorithm (Fig. 5A and Supplementary Table **7**)  Additional file 7: Table S7. 34 candidate feature genes from LASSO algorithm
Genes (32): RC3H1, PI3, AMPD2, SPATA1, APOL6, TRAPPC10, TECPR2, AHSP, UBE2D1, TNFRSF10C, SIGLEC5, APOL2, VOPP1, ABCB1, KCNJ15, DSC1, SPCS2, PRKAR2B, MX2, DVL1, KRT1, KIR2DL3, IL1R2, OPHN1, YWHAH, NDUFB4, COPA, MAGEL2, C1D, CD247, MYL4, RPL18
